Gene lists read by software from the paper's tables and supplementary files (Rummagene). Names were converted to human gene symbols, whatever the organism studied; row order is not kept.

Genes (475): CTSV, PLS1, CEP350, ZFP37, CLOCK, CAST, SLC16A9, RECQL4, INHBB, EYA4, MSMO1, MPHOSPH10, GCNA, PRRX1, ROCK2, CFAP70, TTC39A, SCG3, CIB4, ZNF160, EPHX2, TMEM121B, CPLX3, ADD3, ZNF44, PHF11, DMD, PCP4, ITGA6, VEZF1, KIF21A, H3C7, PYGL, CD3E, ARHGAP29, KBTBD6, ZNF569, DMGDH, NKX2-8, CLUL1, NUAK1, NCOA4, MSMB, TPMT, MAP3K2, DUT, AGL, SEC11C, GABRE, SGCE, EIF2S3, SPCS2, CCNT2, NFIA, THOC1, MAT2A, TNRC6B, GRAMD1C, AMY2B, HMGN4, SAMD9, LGALS3, ZNF24, LDAH, DEK, CASP6, PCM1, KIDINS220, EID3, MNS1, FADS1, ZNF594, ANXA1, PIGX, COPG1, TMEM14C, HLTF, CIBAR1, NKAPL, RBAK, ADAMTSL3, NTN4, CYP2C8, COL4A3, UNC13C, EAF2, RAB23, OPHN1, MAP10, PITPNB, PSMC2, COIL, PLPP5, SACM1L, EID1, TRPM7, NBPF14, C1D, XPO1, HSD17B3, PLPBP, NLGN1, KLHL20, CCDC82, COBLL1, ARC, SLMAP, SATB1, APPL1, ASPN, ZNF91, CEP19, H3C6, TMEM14A, ZFP82, TSPAN2, PLEKHA1, ZNF462, LDHAL6A, GGT6, MUC15, ZNF350, ZFP64, LCORL, EHHADH, ANKRD11, ARHGAP5, PIK3CA, ANXA3, DNAH11, LRRC19, SPOP, ACOXL, HMGN2, SPATA18, KLHL13, CHMP4C, SEC63, RSPRY1, PTCHD1, ERBIN, BCAS1, PTN, PERP, SET, DNM1L, ZNF334, CASP4, SGK3, LRRCC1, FERMT2, NFE2L2, FNDC3A, ISL1, CEP290, CFAP44, BLZF1, CETN2, GPD1L, HENMT1, ACP5, MAT2B, DIAPH2, FBXO30, SEC62, FBXO9, ZNF800, PLOD2, GLYR1, SCML1, PAK1IP1, BRCC3, EHF, CEP120, CYP3A7, GPC1, TOPBP1, SASH1, CCDC88A, PAX3, MAS1, SRPX, ZNF644, PDE8B, PIEZO2, PFDN6, GOLM2, PHGDH, MTBP, SPTSSB, OMD, ZNF148, BNIP3L, WBP4, PDPK1, USP33, UFM1, CEP68, ATP2B1, NSD3, SLC27A6, RPL7L1, GPR87, PDZRN4, MTF2, RO60, GATA3, ZNF84, LYRM2, FGFR2, ID4, LYSET, RNF13, FAM217B, ZMYND11, CEP170, NFIB, PRSS16, DNTTIP2, EXOC1, PPFIA2, NPDC1, MAP4K5, UBE2Q2, TBL1XR1, TFAP2B, HACD1, WSB1, NSRP1, CUZD1, SLC25A37, EPHA7, RXRA, SYT13, PJA2, FAM120A, CCNI, NDUFA5, CELSR1, ZNF267, KRCC1, UBXN4, SEMA3C, BARHL2, STAG2, HMBOX1, CCDC110, MIS18BP1, TMED2, TRAPPC8, ERLEC1, GLUD1, EFHD1, SLC5A8, H1-5, PLEKHH1, NFXL1, SCPEP1, RBL2, CPM, KLF5, CDH26, GAREM1, GTF2IRD2, LINS1, CDC73, ERI1, ADIRF, LITAF, C5, UPF2, CROT, CDC40, TXNIP, SMARCC2, PLP2, OXR1, RHOBTB3, CAP2, AVIL, GNRH1, AK3, KCNH5, TENT2, PRKAR1A, ADSS2, PIK3C2A, RSRP1, NR2F2, SPART, AMY1C, CLK1, CRBN, PLAGL1, FSIP2, GNGT1, HSPA4L, CAPZB, SYPL1, CSTF2T, MYOF, HOXA10, GRHL1, NDFIP1, KPNA3, RB1CC1, ZNF684, PAGE5, SETD5, ZMAT1, ZNF441, H3-4, ABCA8, ZNF12, GLIPR2, CCNC, OGN, DPP4, MLLT10, LRCH2, SYNM, ZNF83, ZNF22, ZNF613, TES, FLRT3, PLCB4, AMD1, DYNC1LI2, TOP1, EGF, PBX3, NEK1, IPO7, NEXN, CALM1, CDC42BPA, ZNF596, PGRMC1, SARAF, AZGP1, LACC1, ROCK1, IBSP, CALD1, DLG1, PDE6C, APP, PDE7A, PDE8A, CRTAM, P2RY1, CYP51A1, SENP7, DPY19L2, CYP4Z1, ERGIC2, YES1, NEFH, KRIT1, NEK7, EIF1AX, SPMIP4, SLC16A5, HOXA5, NBN, MAF, ZNF681, ASXL2, HOMER2, TSGA10, ZNF75D, CD46, FRMPD2, TGM1, KMT2C, HMGN5, MTHFD2L, ZNF658, STRC, H3-3A, RAD50, PPP1R12A, HERPUD1, ZNF280D, CAV1, HOXD10, CUL5, CAPS2, MTDH, BMPR1A, PASK, PPP1R3C, C21orf91, POLK, YBX3, AMY2A, DPT, CNTN4, SRSF11, F11R, TBC1D8B, KIF18A, FAM177A1, HGD, ZNF671, RFPL2, ZNF540, MPDZ, GLIPR1L1, CNTLN, KCNK6, TOPORS, MAP4K3, SAMD9L, CD59, ADRA2C, SMURF2, ITPR2, FOXP1, ZBTB20, BKGD, REEP5, CYP3A5, ELF2, ZNF638, ANGPT1, EPM2AIP1, LARP7, RFPL1, ZNF302, ZNF532, NBEA, DST, ADH5, TMEM168, SMC6, SYCP2, SFN, ZBTB38, KRR1, RGS13, VXN, VILL, FADS2, SRR, TDP2, MAVS, HIPK2, GSTM2, SCG2, PODXL, TOGARAM1, CCP110, SP100, CSPP1, CRB1, SFRP1, HOXA13, VGLL3, CHMP2B, ZNF615, ACTR2, CNGA1, PDE11A, ECHDC1, IGF1R, ARL13B, MED1, ARMCX1, GOLGB1, CAPZA2, PRND, TUG1, ZNF287
Column: pone.0010547.s001.xls-NOETS-GENES_DOWNREGULATED_IN_NoETS
Caption: each subgroup is shown in Fig. 1C and the gene lists are shown in **Table S1**  Genes differentially expressed in tumor subgroups.(0.45 MB XLS)  Click here for additional data file

Genes (486): FCGR2B, KLF2, AIF1, SNX33, TRIB1, CLTB, CXCL9, SLC25A6, CD52, PTP4A1, F13A1, IL26, PRR16, CXCL2, TEAD4, LPP, TREM2, BTG2, NCF2, PDK4, MYH4, PPP1R3B, ANGPTL4, ADM, CLSTN2, IL1B, KLK2, ATF3, ZFX, AMOTL2, FOSL2, SOCS3, ADAMTSL1, PMM2, ZCCHC2, EVA1A, TNNI2, PLEK, OR52N1, HCK, EVC2, SELE, HSPA1A, SYNPO, PCDH11Y, CDKN1A, TENT5B, ZFP36, INPP5D, NR4A3, HSPB7, MYH7, MYO18B, ORAI3, SLC20A1, SLC19A2, C1QA, STX6, SLCO2B1, CCDC85B, CCL3, MB, EIF4G1, NPFFR1, KLF13, IGSF10, VMP1, MAL, TEX264, RNF186, CD48, THBS1, MYOM3, ZNF467, GRIK1, SAMHD1, CD53, ITGAL, AMACR, FBLN2, LAPTM5, FBLN1, MAF1, NRP2, FNBP4, KLF6, PLD3, CD40, RHOU, ARB2A, NR4A2, CA12, ENPP3, SLC38A2, TNNC1, CDC37, SNX12, LTB, TRAPPC10, LIPF, LMNTD1, CYP27A1, NNMT, GPX2, CAMK1, PRKAG3, NFKBIL1, CXCL1, PTGER4, ADRA2A, GON4L, CD14, CCN1, LMTK1, DNAJB2, ALDH3A1, EPHA2, SPINK2, IRF8, FLOT1, ZNF511, ARFGAP2, HTN1, FGD4, RAB17, CEBPB, GLYATL1, KCNJ16, PHF6, ELF3, APOL1, ZNF536, FUT3, GNAL, IER2, LCE2A, KCNF1, THBS4, HLA-DRB4, CDK19, ALDOA, CHI3L1, ANKRD44, PNMT, THEMIS2, ASB7, PIM3, MILR1, CCL18, AEBP1, THBD, ZNF385B, HEY1, AKAP8L, GDF15, MXD4, AKR1B1, LTBP2, WNT7A, NTNG1, TBX2, MBP, CYP4F2, TCIM, ESRRA, RAB43, SYNPO2L, RRBP1, CST7, SLC37A1, ST14, MYH6, DEFA3, BICD1, IFI30, TACC3, SLC12A4, TUFM, CD69, TMEM132A, BMPER, C5AR1, NCKAP1L, CARD9, CXCR4, ATAD3B, DUSP6, TNFSF14, IER3, EIF4B, LBH, TMEM37, HS3ST1, DAPK1, TSPAN3, ZFP36L1, VAV1, PIM1, FPR1, SDHA, MYRIP, STMN2, SERPINA3, CORO1B, SOX5, IKBKE, CRTAP, TSPAN33, TMEM130, ACY1, SIX4, KAZALD1, TBX4, UCK2, CHMP4B, CYTH3, IER5, INPP5A, LRRC2, FAM43A, EGR2, NUCB1, SPON2, GPR183, CCN2, ARHGAP30, PIK3R3, SRARP, ZBTB16, ETS2, IGSF6, MUC6, CSRNP1, GPR4, PTOV1, S100P, CDK9, P4HTM, REPS2, MAN1B1, MMP7, ZNF768, PICK1, ARL2, UNC119, TGM2, ST6GALNAC6, DHRS2, SLC2A3, SGK1, PRXL2C, ITGA8, TOM1, H4C11, KLF4, TNNT1, SAT1, MLPH, CAMKK2, IGH, HLA-DPA1, RHOB, GADD45B, LRRC37A3, SOX17, PLK3, DNAJC14, JUNB, PITX2, H4C12, KCTD12, IGF2BP2, NEDD9, PGC, PTGS1, TYROBP, HLA-DQB1, UBD, AKAP17A, RASD1, EDIL3, LASP1, SLC15A3, EEF1A2, PHF13, EGR1, KLF9, LAMP5, ANKHD1-EIF4EBP3, TUBB2A, ARHGAP45, TBL1X, RORA, ZFP30, ACTN2, GPAA1, LRPAP1, PTGS2, CD151, SUCNR1, CITED4, RUNX1, CISH, ZER1, SPDEF, NT5DC2, PGAP1, CD3D, SCMH1, NXN, JMY, GATA5, BAIAP3, NUP93, PRUNE2, HS3ST2, HEYL, CTDSPL, MMD, GSR, URGCP, IGL, LPGAT1, TFF3, MCL1, PHLDA1, APOLD1, SLC1A1, CCDC3, GAL, PZP, APOC1, SIRPA, DUSP1, CEBPD, HPS1, SNRNP70, SLC16A3, APBB1IP, BCL6, MS4A4A, JUN, DEF6, SPP1, ENAH, SLC7A7, STATH, RAC2, OXT, PPIL6, FOXJ1, LGR6, GCNT3, PYCR3, RAMP1, ZNF507, EFNA1, PAFAH1B3, EGR3, NR4A1, GADD45G, CKM, SSH1, HTRA3, RGS16, HES1, REEP3, HSPA6, LRRC8E, MYO7A, FLVCR1, PLTP, SMPD1, DUSP2, CA3, MAFF, NTRK1, AREG, HSPB3, APOBEC2, IL33R, TOR1AIP2, CD83, SRGAP2, BAG3, SPRY1, DDX49, FCER2, C1QB, CHRM3, THSD1, CBLN2, GADD45A, TXNRD2, RIPOR3, ARHGEF26, VEGFA, DUSP5, ARHGAP10, STYXL1, TRA, KLF10, TBL1Y, CH25H, HLA-DMB, DGCR6L, CHI3L2, GALNT15, SMOX, BICD2, EVI5, TRPM4, POLDIP2, F5, SEC61A1, APOE, H4C7, CXCL13, UPK1B, NRAP, CC2D1A, GMDS, ABHD2, MED16, PEMT, ACTN4, MYC, CRTAC1, NR2F6, TTLL5, MRPL49, DUS1L, BAMBI, LPAR3, SLC13A3, FGF22, FCGR1A, TIPARP, CEBPE, KLHL22, ICAM1, GRB10, STX10, MYL11, EXOSC5, TIMP3, TTN, LILRB3, RHOD, HLA-DRB1, CCDC125, RGS1, MDK, EMP1, FOXO3, SEC24C, HLA-DRB5, EIF4EBP1, CCL4, FOS, ZDHHC11, SOD2, CNKSR3, SHMT2, CRIP1, PFKFB3, SMR3B, GFUS, ADAMTS9, LRATD2, MYF6, GATA6, MYH2, ARID5A, JOSD1, GUCD1, ACKR1, ERRFI1, FOSB, SCYL1, HLA-DQA1, PCDHB2, RDH11, SBF1, HLA-DRB3, CNPY3
Column: pone.0010547.s001.xls-NOETS-GENES_UPREGULATED_IN_NoETS
Caption: each subgroup is shown in Fig. 1C and the gene lists are shown in **Table S1**  Genes differentially expressed in tumor subgroups.(0.45 MB XLS)  Click here for additional data file

Genes (238): UQCC2, H2AC13, TXLNB, ARHGDIB, LIMK1, C3, F2, INHBA, LSP1, PRSS22, ROR1, IDO1, KCNK10, BTBD7, FRZB, BIRC5, LCN2, MEI1, TSSK1B, FCGR3A, RCC1, CHRDL2, WNK2, KDM8, MRAS, CFI, TNS1, PLAT, GPSM1, GSTT4, VIPR1, EPOR, CMTM3, SLC39A2, LRP8, SLC43A1, ACSL5, AMPD1, COL1A1, NAIP, TMF1, CALML5, PNRC1, ASB9, TNFAIP2, TFE3, EZH2, HAUS3, CAVIN1, VSTM2L, C1R, CXCL10, SMOC2, F7, MAN2A2, INF2, TRAF3IP3, BCL3, LBR, ARMC3, PBX4, PDGFRB, HSD17B11, PAPLN, RCN3, IL1RN, CA8, NEIL3, HS6ST2, MOXD1, TMEM131L, ADAP2, CHRNA4, CADPS, MATK, NOX4, COL10A1, CITED2, APOL3, RHBDF2, MMP19, DMBT1, CX3CL1, GUSB, IL17C, B3GNT5, SMIM3, PLXND1, PKHD1, PLA1A, RFX6, PEX6, BATF, GP1BB, S100A9, RASSF2, GASK1B, ZFAND5, FAP, MIP, PWWP3B, A2M, CAPN2, SLPI, CSAG3, APBA3, TNFRSF21, NHLH2, ITGAX, UHRF1, TMSB10, NFE2L3, CDC42BPB, CCDC88B, APOC4, NCR1, RIGI, HLA-DPB1, TGFBI, SIN3B, SCGB1A1, AVPI1, CLEC12A, TAP1, LPXN, CST6, PDZK1IP1, RUNX3, HLA-C, MAP2, IL20RB, MID1IP1, COX6A2, EDN1, CSRP3, MELK, HNF4A, CASP2, ERP27, SDK1, KRT17, CLDN4, CBR3, HAPLN3, APOBEC3B, VASN, IL6, PPP6R1, UBE2E3, HRH1, RGS10, IRF2BP2, NCAPG, MFSD12, IGF2, SPINK1, MYL10, RPF2, NFKBIA, CCR7, AIF1L, CCDC50, MEX3B, BIRC3, CPA5, CD247, C1QTNF4, SNCB, MUC1, GNL2, S100A8, SIPA1L2, CD2, UCN, ADGRF1, MICAL2, FGF13, IL27, UGT2B4, SPAG5, MTHFD2, CCL19, HCFC1R1, CD28, GZMK, PALM, KCNK1, KRT4, THBS2, GIPC2, RAD54B, SCUBE1, SFXN4, UGGT1, ASB5, STAP1, PTPRK, NDUFAF6, RPL22L1, LY96, CAPN10, DYRK3, DEFB119, PIM2, DZIP1L, SPATA19, BRDT, SRC, LAD1, RERE, MMP10, LAIR2, PSD3, GLRB, CCL2, WNT2, IGLL1, SLN, IL4I1, ISG20, PPA1, PARG, CSF1R, FERMT3, PCDHB10, CPXM2, LRP4, LCP2, PTPRC, GBP5, IPO11, CASKIN2, TMPRSS4, TAF1D, IFNG, CAMP, PREX1, IRF5
Column: pone.0010547.s002.xls-ERG_ESE3_vs_NoETS-Unnamed_0
Caption: through a 3-way (Fig. 1D) and 4-way (Fig. S4) Venn diagrams, are listed in **Table S2**  Genes selectively modulated in ERGhigh and ESE3low tumors.(0.08 MB XLS)  Click here for additional data file

Genes (700): ARFGAP3, XKR6, UPK3A, ASAH1, SEC61G, SPCS1, CYB5B, CRYM, DBI, LMO4, ASRGL1, LARP1, AUH, TMEM59, ZNF503, RUNDC3B, VPS26A, TMED10, ATP5F1C, ABCE1, XAGE3, AQP11, ENPP5, ATP6V1D, ASIC5, RDX, SLC39A7, NADK, PCDH7, URI1, RFXAP, BRD2, CTBS, GGH, PPP2CB, PEBP4, PRRC2C, PSAT1, ENSA, MARS2, NANS, SCP2, SLC2A11, ZNF397, HSP90AA1, TAOK3, GNMT, TMEM135, NCKAP1, MAD2L1, SMIM14, NDRG1, AFG3L2, POFUT2, PPIL4, CDC42EP5, AQP3, ZNF624, SNTB2, OSBP, ZNF492, PHF5A, IGL, IFT81, GSTA3, EPSTI1, ALDH6A1, PPP2R5C, ITLN1, SNCA, C4orf33, GABARAP, BCL11A, PODN, GLUD2, CKB, VAMP1, SBDS, RBBP6, ARF4, SEPHS2, MGST1, RANBP9, ABHD17B, ZNF486, XPNPEP1, GCNT2, RAC1, SMIM11, CIRBP, HIGD1A, SMIM19, ADGRG1, RBMX2, EAF1, EIF4G2, DPYS, CNN3, CYCS, RTN4, VAMP7, TCF7L2, CAPRIN1, NXPE1, CARTPT, LRATD1, DHRS7, MATR3, FBXL3, NXPE4, GLCE, SRP72, H2AC16, ZNF185, RGPD5, BNIP3, LRRC39, UNC50, SPAG7, H2BC21, ZFAND6, TBC1D9, ANPEP, SLC15A2, SRSF8, CD177, NR0B1, THSD4, ARG2, HUWE1, ZNF714, KRT15, ARPC1A, PLCXD3, KLHL2, CNTRL, ATM, SCARB2, CCDC112, PRDX1, CREG1, CALR3, HMGCS1, AHSA1, ZNF791, ITGB1, GSPT1, SMAD4, APOBEC3C, ZNG1B, CDH1, PSMG2, PARL, CADM2, CDC16, PDE6D, BZW1, ZNF117, ACSL4, AP1B1, PDCD7, ANGPTL7, FOSL1, ZNF43, CD9, HSPA8, EIF3E, KAT6A, FZD10, KBTBD11, ANGEL2, DR1, IL9, MEAF6, PAQR3, OCIAD1, B2M, SYNE2, ZNF430, MOCS2, FUNDC2, ARHGEF12, GCLC, ANKRD18B, BEX2, CHPT1, DRC11, ITM2B, PICALM, EIF3A, COMMD4, RAB28, YWHAQ, SV2B, TRAF3IP2, BTG1, ABAT, FYTTD1, RASSF6, CDH19, MAFB, MIDEAS, SNX3, MAGEH1, KRT13, BCCIP, H3C8, SCNN1A, CDADC1, ARHGAP6, PGAM1, DSP, NONO, SNX17, ACADL, RBM7, MED23, CA12, LAMP2, TMEM87B, DDX42, KLK6, GMPR, RNF17, MOAP1, KCTD8, CHMP5, CDH17, PTPN11, SLC35A5, MRPL1, PSMD10, APPL2, TXNDC12, HNMT, RNPEP, KBTBD7, CLGN, GREB1, MORF4L1, SEMA4G, B3GAT2, CHST9, SLC71A2, FXYD3, BUB3, PEX3, R3HCC1L, NR3C1, NPTN, NEU1, ACADM, PTMA, AR, UNC5D, NAA16, CD38, HSP90B1, PLS3, CST3, CYB561, ZNF429, ATP5F1B, VBP1, RDH11, SMARCA2, ZMYM6, CALML3, SLC25A16, ACSL1, RLN2, SCEL, CNBP, GET1, LEPROT, REV3L, MRPS23, PPP1CA, RIOK3, ZFP36L2, YWHAZ, ARL5A, ARID4B, AAMP, CAT, HOXD1, MED6, GABRG3, ABHD3, DENR, UPF3B, NELFB, NIPA1, SELENOP, MME, AXIN2, EXPH5, MPPED2, EBP, CCNE2, H3C1, MACROD2, PSMB2, DHCR24, SNRPN, SLC33A1, VCPKMT, DNER, CES2, PPARA, FMR1, SORBS2, BCAP29, CEP15, RRAGC, ANKRD22, PIGH, NAGK, CALU, MARVELD3, SCOC, MON1B, TSHZ1, PTPN9, KRAS, P3H2, GJE1, SHOC2, HNRNPR, RCN2, PPP1CB, PI4K2B, WDFY1, IFT57, GNPTAB, GALNT12, STEAP2, FOXO3, C9orf78, PIK3CB, KLK4, CREB1, DUSP3, ABCC1, BBX, SLC66A3, ZNF107, PRKAG1, RYBP, DMXL1, PEG10, TEX30, SLC2A12, DERL1, BRD7, AGGF1, GSTA4, CTDSP2, ESRRG, GOLGA4, GSTT1, DSG2, RFPL3, PAIP2, CDKL5, KRT26, SCGB2A1, LRP11, ALDH7A1, SLC7A8, STAT3, PHLDA2, KLK11, TPM4, NRXN3, IER3IP1, GABARAPL1, EIF4A2, NR2E3, SERP1, RAB31, SLC22A3, GLO1, STAT1, MRPL3, VPS29, DCTN4, PBDC1, RMDN1, TUSC3, PPP1R7, HMGB1, CPNE4, ANG, NUDT15, GNAQ, AKTIP, AKAP10, NELL1, MYLIP, NT5C2, SAR1B, H4C15, HSDL1, TTC1, KRT2, POF1B, XRCC6, ZNF512, SELENOT, SDHD, TRAM1, LRP12, LSAMP, BMI1, PFN2, ATP2C2, KLHL27, BAIAP2L1, SLC39A10, FERMT1, DMKN, TLE2, ELOF1, BTAF1, SCAF4, GEMIN5, PLD5, PLP1, CCDC117, CCNG2, PSMD11, SRSF2, LDLR, IDH1, TMBIM1, TRIM2, ZBED2, TSC22D2, TMTC2, EIF4B, C1orf115, ZNF493, RWDD2A, ZNF181, ELOVL5, XPOT, ZNF678, FDFT1, FYRD1, NUP42, PBRM1, RCBTB1, ZCCHC17, SNX25, TRNT1, CCDC68, ZNF600, ALDH3A2, CD47, IGF2R, ANO4, COX7A2L, NKX3-1, GDPD2, SMPD1, SCGB1D1, KLK2, TOMM70, COPS9, PRPS2, SUMO2, ANAPC16, MED13, DUSP11, STEAP1, HMGN1, YY1, SCGB1D2, SLC71A1, CPEB3, TMT1A, HIF1A, RGS5, MESP1, SC5D, CYP20A1, RALB, CANX, GYG1, PRDX3, GAST, GLRX2, DCAKD, BRIP1, ANKH, SPATA2, CDK17, CRLS1, PPP6R3, PGAP4, PDIA6, PTPRO, KCTD20, MT1H, HNRNPA2B1, NUDT4, ZNF654, ADAM9, ZNF426, SRP9, SERTAD4, MTMR9, ARL6IP6, SLC35A1, CPE, LONRF1, KDM2A, CRYZ, KLK3, RCAN3, ADI1, ZNF675, S100B, TMCO1, HOXB8, COL9A1, S1PR4, ADCY2, DPYD, PNRC2, PRXL2A, USP13, ASTN2, SEC23B, SLC2A5, MT1X, DAAM1, TM9SF2, SOAT1, GNB1, CCK, TNPO3, NIBAN1, MEIS1, TSPAN8, TMPRSS2, ZNF578, STARD3NL, ACAD8, FBXL5, CBFA2T2, PTP4A2, TCF4, MAPK9, LIMA1, ATP6V1G1, PCMT1, RASAL2, TMEM254, ARL17A, NNT, RAB2A, CMBL, RAP1A, ARMC1, GAS1, ZHX1, SLC39A1, CPAMD8, INTS2, C11orf58, ATP6AP2, MCM9, TCEAL1, KCTD14, CDK2AP1, KARS1, SERPINB13, SLC39A6, NAA50, MANSC1, DEGS1, ENDOD1, TUFM, CAP1, H2AC6, ZNF652, GNG4, GSTT2, VPS50, SFT2D1, PGM3, CLINT1, DHRS7C, ARSJ, KL, DOCK1, HNRNPAB, CSTA, ROBO1, SYAP1, SRI, S100A10, SESN1, CTBP2, TVP23B, SYT17, GPR83, FNDC4, BOD1L2, SPAG1, PPM1K, CMAS, MRFAP1L1, RNF6, LPAR6, SREBF2, GABRG1, SLC22A10, FUT3, GSTA2, CHAC2, CTNNBL1, IFNLR1, ASB8, STOX2, H3-3B, G3BP2, SEC24D, INSIG1, SERPINI1, RAB1A, OAZ3, PCBP2, BGN, CAV2, NDUFS2, NECAP1, ZC3H18, BANK1, TMEM79, SRSF5, TAF11, FES, CLMN, ZNF85, FABP4, ACAT2, H2AC1, CD164, ACP3, BARD1, BASP1, MAPKAP1, LGALSL, DHX15, KYAT3, IRS1, RGS7, SS18, FOXN3, TAX1BP1, SUGP2, MTRF1L, ZNF395, TRIM23, SNAP25, SORD, ATP6V0E1, SYF2, BIVM, MGST3, CMTM6, H3C3, PRSS50, DNAJB6, SULT2B1, ZNF649, C11orf52, HBP1, RAB18, C1orf116, LAMTOR3, ZNF573, FANCC, SMN2, OSTC, CMTM8, LRIF1, CRK, SH3BGRL, RNASE4, LGMN, ALOX15B, SOX2, ZNF180, HYLS1, GNA11, ANOS1
Column: pone.0010547.s002.xls-ERG_ESE3_vs_NoETS-Unnamed_5
Caption: through a 3-way (Fig. 1D) and 4-way (Fig. S4) Venn diagrams, are listed in **Table S2**  Genes selectively modulated in ERGhigh and ESE3low tumors.(0.08 MB XLS)  Click here for additional data file

Genes (139): CST6, C1R, MOXD1, PDGFRB, HRH1, CALML5, MRAS, ACSL5, NOX4, CHRDL2, CBR3, NCR1, PPP6R1, RCN3, IL27, MEX3B, PWWP3B, SRC, KRT17, IL4I1, CCDC50, PSD3, CCL19, GSTT4, CD247, HCFC1R1, TNS1, IL20RB, S100A8, MFSD12, PALM, SMOC2, STAP1, MUC1, SLC39A2, CSAG3, MAN2A2, HLA-C, UQCC2, PDZK1IP1, KCNK10, PIM2, PLXND1, CITED2, PAPLN, CAVIN1, CD28, ADGRF1, RAD54B, RIGI, APOC4, B3GNT5, APOL3, PARG, BIRC5, LAIR2, PKHD1, GNL2, DEFB119, TSSK1B, EZH2, ROR1, GP1BB, IGF2, DZIP1L, AMPD1, PPA1, NDUFAF6, CADPS, GASK1B, ZFAND5, CA8, SNCB, PTPRK, F2, DYRK3, SLC43A1, CPXM2, VSTM2L, VIPR1, LRP8, TFE3, HNF4A, MID1IP1, BRDT, CCL2, SPATA19, APBA3, CAPN10, ASB5, SCUBE1, CX3CL1, RFX6, PRSS22, CPA5, PCDHB10, HAPLN3, BIRC3, CASKIN2, CAPN2, HS6ST2, UGT2B4, CFI, CHRNA4, LRP4, INHBA, C1QTNF4, MIP, LCN2, IRF5, VASN, TNFRSF21, PLAT, CDC42BPB, F7, MICAL2, MEI1, GZMK, S100A9, NEIL3, LPXN, IGLL1, KCNK1, IDO1, LIMK1, LBR, TRAF3IP3, GLRB, SCGB1A1, TAP1, PEX6, PBX4, MYL10, INF2, UGGT1, DMBT1, WNT2, TNFAIP2, GIPC2
Column: pone.0010547.s002.xls-ERG_ESE3_vs_All-Unnamed_0
Caption: through a 3-way (Fig. 1D) and 4-way (Fig. S4) Venn diagrams, are listed in **Table S2**  Genes selectively modulated in ERGhigh and ESE3low tumors.(0.08 MB XLS)  Click here for additional data file

Genes (482): GABRG1, EAF1, STAT1, PPP6R3, ZNF675, TOMM70, CREB1, VBP1, CNBP, CHST9, CDKL5, EIF4G2, PGM3, PICALM, CALU, BARD1, SCNN1A, ANGPTL7, SYAP1, CDK2AP1, PLP1, PTPN11, TRAF3IP2, BUB3, TSPAN8, C11orf58, KAT6A, FERMT1, CYP20A1, RCBTB1, ZNF180, PSMD11, POF1B, XPOT, PARL, DCAKD, OSBP, DAAM1, RANBP9, NXPE1, MAPKAP1, RMDN1, GLO1, ZC3H18, GPR83, RBMX2, PAIP2, TMT1A, GLRX2, YY1, RNF17, IGL, LARP1, HNRNPAB, MGST1, PSMB2, KL, GOLGA4, TRAM1, ZNF654, SLC35A1, EIF3E, SLC25A16, PODN, ABHD3, RAB1A, ANKH, GSPT1, LRP12, SRI, MOCS2, B3GAT2, TNPO3, ANOS1, ZNF624, LDLR, SCEL, CDH17, RIOK3, SPAG7, MRPL3, UPF3B, ZNF117, PIK3CB, ARHGEF12, PRSS50, GSTA2, CLMN, ASAH1, NT5C2, MRFAP1L1, TMEM79, ACADM, COMMD4, VPS29, GYG1, SYF2, ARF4, RCN2, SRP9, PRPS2, ARL6IP6, ARL17A, VCPKMT, LRRC39, HBP1, LGMN, H3-3B, IFT81, LIMA1, MEAF6, HSP90AA1, SRP72, ZBED2, DRC11, KLHL27, PHF5A, DEGS1, TAX1BP1, PRKAG1, SOX2, ZNF503, NXPE4, SYNE2, FABP4, CDC16, NAGK, TBC1D9, NCKAP1, LONRF1, ANG, SPAG1, ENPP5, CCDC117, EIF3A, GSTT2, SNCA, OSTC, MIDEAS, SUGP2, NDUFS2, ADAM9, IRS1, ZNF43, ASIC5, KLK11, TMEM135, RGPD5, EIF4A2, AGGF1, PSMD10, PDCD7, CTDSP2, RAB28, HMGB1, TAF11, MATR3, STARD3NL, SNX25, AFG3L2, SBDS, ZNF85, YWHAQ, MARVELD3, ATP5F1C, RUNDC3B, HSPA8, C9orf78, SERP1, RRAGC, SCOC, PSAT1, CDH19, BCCIP, SDHD, PRRC2C, FUT3, SNRPN, DUSP11, KLK6, SAR1B, C1orf115, SRSF8, ARPC1A, DCTN4, SLC39A1, INTS2, FMR1, IL9, STOX2, CCNE2, SMARCA2, PI4K2B, ITLN1, SH3BGRL, SEPHS2, ZNF429, RALB, RAB18, RDH11, BOD1L2, FOSL1, FANCC, CPEB3, PPP2CB, NIBAN1, COL9A1, AKAP10, ZNF181, ITM2B, RYBP, MARS2, BMI1, RGS5, H3C3, PTMA, ZNF573, MED6, KCTD8, ZFAND6, CNN3, PLCXD3, DPYD, FZD10, GAS1, KLHL2, GSTA4, ATP6V0E1, H3C8, RDX, CDK17, AUH, NAA50, NIPA1, HSDL1, DMKN, ACADL, CREG1, MTRF1L, PNRC2, NR0B1, NANS, CNTRL, YWHAZ, GLUD2, GET1, SERPINB13, GALNT12, MOAP1, SRSF5, MAD2L1, REV3L, PDE6D, FOXN3, BASP1, POFUT2, BEX2, PPM1K, SCAF4, CTBP2, SLC2A5, MTMR9, NR3C1, SESN1, ARMC1, SERTAD4, TEX30, PLS3, RAC1, XKR6, CA12, ITGB1, TXNDC12, TCEAL1, SLC66A3, CLGN, KRT15, PPP1CA, ZNF493, CLINT1, TCF4, MESP1, BAIAP2L1, CDADC1, DOCK1, ATP6V1G1, TMBIM1, EXPH5, TRIM2, ALDH7A1, AXIN2, CMBL, EPSTI1, NONO, MT1X, STEAP1, GABARAPL1, PSMG2, GABARAP, NUDT4, GABRG3, CD164, SMIM14, ZNF578, DMXL1, PTPN9, CMTM6, HUWE1, SMN2, KRT26, HMGCS1, DHRS7C, RASAL2, GSTA3, H4C15, MEIS1, ARSJ, ANKRD22, NUP42, HOXB8, GGH, ZCCHC17, PBRM1, NADK, CCNG2, ZNF185, SELENOT, SNTB2, BZW1, COX7A2L, MRPL1, PPP1CB, ZNF492, CIRBP, BTAF1, HMGN1, SEC24D, SCARB2, TRNT1, CAPRIN1, IFT57, PCBP2, BRD2, ALDH6A1, PRDX1, BRD7, USP13, NRXN3, ACAD8, RAP1A, S100A10, MYLIP, ELOF1, GLCE, FUNDC2, URI1, GNPTAB, BCAP29, VAMP7, OCIAD1, UPK3A, NAA16, HNRNPA2B1, ATP5F1B, MAPK9, RAB31, CCDC68, FBXL3, BANK1, DERL1, SUMO2, SCGB1D2, ENDOD1, CHPT1, FOXO3, ZNG1B, C11orf52, ZFP36L2, KRT13, HIF1A, GNMT, ABCC1, TVP23B, ARG2, PCMT1, MON1B, CADM2, ZNF430, SNX17, H3C1, TSHZ1, LGALSL, ZHX1, B2M, GEMIN5, DNAJB6, GCNT2, FYRD1, MAFB, H2AC16, PTP4A2, APPL2, SLC33A1, SLC2A12, SRSF2, CYCS, AQP11, HSP90B1, KRT2, SMIM19, FYTTD1, SLC22A10, PCDH7, FXYD3, CCDC112, SYT17, SMIM11, NPTN, HIGD1A, COPS9, CEP15, SELENOP, IGF2R, MED13, NEU1, MCM9, ENSA, KYAT3, ATP2C2, ANGEL2, ACSL4, VPS50, BTG1, ZNF397, ATM, SCGB1D1, ZNF107, DR1, ZNF652, GNAQ, PPP2R5C, ACSL1, CALR3, CYB5B, KDM2A, ZNF486, LRATD1, PRDX3, SMPD1, RBM7, ABHD17B, SERPINI1, TUFM, TSC22D2, CRYM, MORF4L1, GCLC, AHSA1, CHAC2, DHX15, RGS7, GNA11, CRYZ, S100B, RLN2, AQP3, SNAP25, SNX3, TTC1, XAGE3, SS18, XRCC6, ZNF714, SPATA2, GDPD2, KCTD20, ZNF678, HNRNPR, KARS1, BGN, G3BP2, PPIL4
Column: pone.0010547.s002.xls-ERG_ESE3_vs_All-Unnamed_5
Caption: through a 3-way (Fig. 1D) and 4-way (Fig. S4) Venn diagrams, are listed in **Table S2**  Genes selectively modulated in ERGhigh and ESE3low tumors.(0.08 MB XLS)  Click here for additional data file

Genes (417): INSIG1, TDO2, PCDHB10, PKHD1L1, FNDC4, GLUD1, AZGP1, SLC16A5, ZC3H7B, FAM177A1, CDCA2, LYSET, VGLL3, GABARAPL1, DBI, RAB27A, MESP1, CIB4, CRIM1, RPE65, GCLC, DUS1L, PRKAR2B, ITPR3, NCR1, SLC14A1, AXIN2, ZNF614, KCTD9, ANTXR2, IRF2BP2, SMOX, MGST3, GLMP, GNL3, OGDHL, HSD17B11, PRAC1, PLAT, ARG2, BARD1, AMACR, BCAS1, MAF, BEX1, TBX1, PTPRM, THSD1, PRKAR1A, MTMR9, EIF4EBP1, SLC16A9, TRPM4, SGCB, IFNG, EFNA1, HS6ST2, MICAL2, MT1M, RNASE4, CLDN7, KCTD14, B3GAT1, GGH, FAM43A, GGTLC2, COL10A1, ERG, APCDD1, PDE11A, KMT2C, CNTNAP2, XPNPEP1, ITGBL1, PITPNB, ANG, SENP7, SLC25A37, TLE2, CGREF1, LSAMP, NOP16, RXRA, SACM1L, DMKN, GAL, ANKH, GSTT1, HES1, MEIS1, FAM3D, MAP4K3, ACSL1, PARG, MAPK4, CALD1, MTMR4, CXXC4, PMM2, MYL6, TNFAIP8, RPL36, TSC22D3, SELENOP, NEU1, RSRP1, F5, MT1H, ITM2A, EFS, EIF4B, SLMAP, COMP, YES1, MYO6, NEK3, SNTB2, TEAD4, NET1, BCL3, ZNF765, CA12, TMEM45B, GASK1A, PAQR6, MT1X, HMGCS1, TNPO3, HPS1, ADCY2, ROBO1, CARD9, PAK1, TTLL5, LPXN, ENTREP1, TMC5, UAP1, USP33, DNER, RCC1, REXO2, RPF2, TPMT, CXCL12, VASN, PLD5, FUT3, HMGN4, RASSF7, CLDN1, TXNRD1, TESMIN, ADI1, GCNT1, P3H2, RHOQ, H4C15, ACP3, TOX3, SMAD4, AGR2, TMEM132A, CXCL11, TOGARAM1, VSTM2L, ZNF511, CSRP2, PHGDH, CBLC, LARP1B, MELK, RNF128, BIRC3, MARCKSL1, CFL2, MAPK10, ATP8B4, EPCAM, CBR4, HMGN2, MGST1, HACD1, ALDH3A2, CROT, CCDC82, MED21, C4orf33, TCIM, PRIM2, MAVS, SULT2B1, CCK, CEP170, LFNG, MPPED2, GSTA4, PLEKHB1, PIM1, AKTIP, GRB14, UCN, INSM1, PIM3, RPL29, CXCL10, MUC1, ZNF692, R3HCC1L, GSTM3, LAD1, HIGD1A, RAB2A, PIGH, TYROBP, PTN, ZNF44, ARHGDIB, TAF1D, SIM2, DPYS, TIMM13, NKX2-2, ANO4, SVIL, APOL3, AMELY, ADH5, GNG4, C4B, KCNH8, CAV2, CC2D1A, TMEM59, ACSM1, IGLL1, ADAM2, ALDH2, UBE2E3, DNAJC10, JMY, SLC43A1, SLC39A10, ELF3, GOLM2, ANPEP, SNCA, KHDRBS3, NFE2L3, GCNT2, TRIM34, MLLT10, SFRP4, RLN1, BEX2, APOC1, PSMC2, NFKBIL1, PYGL, ADGRF1, HEYL, RLN2, TMT1A, NEFH, INHBA, AGR3, CD36, ESRRA, TMBIM1, SLC2A5, H2AC1, IL20RB, FOXD1, IRS1, ANXA2, GGTLC1, PAX3, RBL2, RBP7, FADS1, OGT, LSS, TMEM14A, DPT, KCNN4, SLC22A17, STEAP4, GAST, CFAP300, SLC2A11, TMEM178A, LAMP5, UBE2Q2, PEG10, FDFT1, FZD4, KLF2, P2RY1, CCDC74B, EDN3, LAMC2, CPQ, PLPBP, EPHA7, AQP3, GALNT7, GLUD2, SYNM, SLC22A23, ELOVL4, CXCL14, CEP15, SLC5A8, ADD3, CALM1, ICAM1, GPX3, CEP19, SLCO1B3, GPC1, DNASE2B, HMGN5, RNF24, IDO1, DAPK1, BMPR1A, MYC, DENR, EHHADH, TESC, GNPTAB, SPTBN1, PPP1R1B, CRISPLD2, LCORL, FOSB, CACNA1D, NOX4, SRD5A2, PYCR1, PRSS23, ETV1, CALML3, EZH2, ACSL5, PTP4A2, BASP1, KIF16B, RGS10, MTDH, ERVH48-1, PRG4, HLA-DMB, PLA1A, COL9A2, ZNF532, SLC9A9, ABAT, TRIM23, FZD8, PPP1R12A, GPD1L, PLA2G7, NCOA4, TGFBR3, WIF1, OPHN1, SRR, F7, CRISP3, PPP1R3B, CPE, CMBL, IGL, GREB1, GPM6B, RCAN3, PAQR3, ZSCAN16, HSPB1, RPL22L1, ZFP90, PCMT1, GLIPR2, CPM, PXMP2, AUTS2, NEK7, CYP51A1, ARMCX1, SMPD3, IFNLR1, MRPS23, ENPP3, ZIM3, SCGB1D1, RANBP3L, MKI67, SDK1, UGGT1, KCNC1, UCK2, SMOC2, GLYATL1, ZNF577, SLC25A4, TMTC4, MAGI2, SNAI2, GTF3C6, NPNT, PRAME, HPN, PGAM1, GASK1B, CBR3, SLC66A3
Column: pone.0010547.s003.xls-ERG_corr-Genes_correlated_anticorrelated_to_ERG
Caption: and negatively correlated with ESE3 in a correlation analysis of the entire microarray dataset (**Table S3**)  Genes correlated and anti-correlated with ERG and ESE3.(0.17 MB XLS)  Click here for additional data file

Paper: PMC2866657 (part 3 of 4)
